Paper: PMC10899210 (part 13 of 25)
Source: Rummagene, which extracts columns of genes from supplementary tables. Genes are given as human symbols even where the study used another organism, and not in the table's order.

Column: 41537_2024_439_MOESM2_ESM.xlsx-Supplementary_Data_File_S8-Unnamed_846
Genes (31): ABCA5, AKR1B15, AMOTL1, ARHGAP33, ARL4C, ASIC1, CDIN1, CDS1, CMSS1, COPA, COX14, DENND6B, DNAJC6, FAM13C, IFIT5, KCNIP2, KIAA0408, MATK, MT1F, MYCL, NYAP1, PANK1, PNMT, PSMB10, RGMA, SEMA3B, SRI, STK39, TPD52L1, VWA5A, WWC1

Column: 41537_2024_439_MOESM2_ESM.xlsx-Supplementary_Data_File_S8-Unnamed_847
Genes (29): AREL1, BRIP1, BTG3, CDO1, CSRP2, DCPH1, DENND6A, DIPK1A, DIPK1B, ERBIN, FAAH2, FAXDC2, GOLGA8F, GSTT1, HIKESHI, IGF2, LZTS1, NFASC, NSF, PDAP1, PRDM14, PTPN13, RASGRP2, RIC3, SELENOK, SLC5A2, TOMM70, WNK3, ZDHHC11B

Column: 41537_2024_439_MOESM2_ESM.xlsx-Supplementary_Data_File_S8-Unnamed_848
Genes (28): AGO1, ALDH1B1, ASS1, CCDC174, CDH11, CLDN11, CRH, CSNK1A1, DIRAS1, DPYSL3, FAM9B, FZD1, GALNT18, GNAT2, GNG4, GRIA4, GSDMB, IQSEC2, KLHDC9, MATK, MGAT3, NAPEPLD, PARD6G, POC1A, PPP2R2B, PTPN2, SLC24A5, TRIM23

Column: 41537_2024_439_MOESM2_ESM.xlsx-Supplementary_Data_File_S8-Unnamed_849
Genes (30): ADD2, AMOTL1, BCR, CASKIN2, CCDC88C, CLGN, CUL2, DSG2, ELN, FAM216A, FRMD3, IGSF21, KCNQ2, KHDC4, MAP7, MIB2, NAXD, NES, NR0B2, PIK3CD, RHPN1, RIMS1, SERP2, SGCB, SMPX, TTC9B, TUBA8, VPS50, WWP2, ZNF770

Column: 41537_2024_439_MOESM2_ESM.xlsx-Supplementary_Data_File_S8-Unnamed_851
Genes (31): ABRAXAS2, AGPS, APBA1, ASCL4, BEND5, BHMT2, CDH5, CDIN1, CLN8, CNOT11, DPYSL4, DZIP1, FN1, GRIN2A, ID3, KCNK2, KCNMB4, LRFN4, LTBP1, MAGI1, NHSL1, PANK1, PGAM2, PPP1R3F, RIMS3, SFRP2, SLC71A2, SRD5A1, TPM2, TRNP1, VSTM2B

Column: 41537_2024_439_MOESM2_ESM.xlsx-Supplementary_Data_File_S8-Unnamed_852
Genes (30): ABCE1, ALDH7A1, AMY2B, ATP5MGL, CACTIN, EFNA3, EGFL8, HELLS, HNF4A, IFT81, ILK, KCNF1, LAMC1, LGI1, MET, NAXD, NECAB3, NGB, NPTX2, NRARP, PANK1, PPP1R9A, RECQL4, SELENOS, SLC25A18, SLC60A1, TMEM250, TMEM263, TRHDE, VWA5B2

Column: 41537_2024_439_MOESM2_ESM.xlsx-Supplementary_Data_File_S8-Unnamed_853
Genes (28): ARRB2, CIDEB, CLSTN3, ENO3, ESS2, GLS2, HSD17B14, ITGA7, ITGB3BP, KANSL3, KIRREL1, MLF1, MRPL58, NEBL, NUFIP1, OR7A5, PIGS, PITX3, PLXNA4, PRKCB, PYGO1, RTL8B, SH3BGR, SLC9A6, SYNGAP1, TINF2, WFDC2, ZNF90

Column: 41537_2024_439_MOESM2_ESM.xlsx-Supplementary_Data_File_S8-Unnamed_854
Genes (28): ABHD17C, ACSL6, CCDC117, CITED2, CLDN10, DDX3Y, FBXO32, FCER2, FRZB, GABBR2, GAD2, GPRASP1, HPF1, INHBB, MAP7, MATCAP1, MRPL57, NATD1, NCBP3, NEFH, PCBD2, RAPGEFL1, REEP6, RTN4R, SLC2A3, SLC7A3, UQCC3, ZNF248

Column: 41537_2024_439_MOESM2_ESM.xlsx-Supplementary_Data_File_S8-Unnamed_855
Genes (27): ABLIM2, BMP7, CARMIL3, CAV1, CHRD, COBL, DDX18, DGCR6, DLG1, DPYSL5, FOXM1, GTF2A2, HIKESHI, IL6, MCAM, MFSD2A, MSRB1, NPC2, NUDCD3, PKD1, PLXNB3, SHFL, SLC25A12, SLC9A6, ST8SIA3, TCAF1, TMEM74B

Column: 41537_2024_439_MOESM2_ESM.xlsx-Supplementary_Data_File_S8-Unnamed_856
Genes (26): AGO1, ARL17A, BICRA, BIRC2, C1QL1, CHRM1, CSNK2A2, DPYSL3, DTD2, DZIP1, GABRA5, GIMAP8, GRM3, KIF26A, KLF16, MIB2, NDNF, PDE6B, PVR, SHANK3, SLC18B1, TRUB2, TXK, WIPF3, ZDHHC23, ZFYVE28

Column: 41537_2024_439_MOESM2_ESM.xlsx-Supplementary_Data_File_S8-Unnamed_857
Genes (23): ADIRF, ADRA1B, CCL4, CORO6, ETFRF1, GAST, GNG13, GSTT1, KANSL3, KLF15, NECTIN3, NPL, POU3F3, PTPRF, RESF1, RHOXF2, SH3BGR, SLC24A5, SLC35E2B, SMIM45, SUPT20H, TMEM278, ZDHHC11B

Column: 41537_2024_439_MOESM2_ESM.xlsx-Supplementary_Data_File_S8-Unnamed_858
Genes (24): ADRA1D, ANKRD13B, ARHGAP23, ARL4C, ASTN1, BMP7, C11orf71, CCR1, DUSP4, ELP6, EPAS1, EXOC5, FAM222B, GOLGA8A, HES1, JPH1, KIR3DL1, NAXD, PARP1, PHACTR3, RBFOX2, SORL1, SUCO, TACC3

Column: 41537_2024_439_MOESM2_ESM.xlsx-Supplementary_Data_File_S8-Unnamed_859
Genes (27): ADCY5, AURKB, CCDC71L, CCR4, CDC25B, ELP6, GAP43, HES6, KCNH2, KNOP1, LDLRAD4, LNP1, MAPK11, MGAT5B, MS4A1, NEFL, NT5C3A, NYNRIN, PARD6G, PCNX3, RCAN2, RNF144A, RPS3A, SMAD2, TAFA4, VGF, VPS35

Column: 41537_2024_439_MOESM2_ESM.xlsx-Supplementary_Data_File_S8-Unnamed_860
Genes (26): ACTR3, ALDH1B1, ASGR1, BGN, BUB3, CAPN15, CBLC, CD274, COPZ2, CRLF1, DACT3, GPRASP1, GSTT1, IGF2BP1, KLK4, LRRC20, MDM2, MTERF3, MVB12B, NEUROD2, NMU, PCGF2, PDIA2, POU2AF2, RCAN1, TIMM29

Column: 41537_2024_439_MOESM2_ESM.xlsx-Supplementary_Data_File_S8-Unnamed_861
Genes (30): ARG2, ARL17A, C22orf23, CACNB1, CAMK2G, CAMK2N2, CD3G, CDK18, COL1A1, DISP2, DTWD1, EPB41L3, ESS2, FYTTD1, GRAMD2B, GRIA3, IRAG1, ISLR, MRC2, MYO6, NAP1L2, NCOA6, NUDCD3, OPALIN, PIK3CD, SEMA6D, ST3GAL5, STPG1, TNFRSF6B, TSPAN5

Column: 41537_2024_439_MOESM2_ESM.xlsx-Supplementary_Data_File_S8-Unnamed_862
Genes (25): AMER3, ARL17A, BABAM2, CAMK1D, CDK5R1, CNTN2, DEPDC1B, ERBB3, ERBIN, GSTA3, KIF5A, LNP1, MGAT3, NGB, NTSR2, PCGF2, RAB10, RASAL2, RASL10B, RPS7, SLAMF1, SPMIP6, SYNM, VARS2, ZDHHC14

Column: 41537_2024_439_MOESM2_ESM.xlsx-Supplementary_Data_File_S8-Unnamed_863
Genes (25): ADAM11, ARL17A, ASIC1, AVPI1, BRINP2, DIPK1B, EPB41, FABP6, FASLG, KBTBD11, MINDY3, MTMR14, NUAK1, NWD2, OLFM1, PLEKHO1, PRR18, SH2B2, SLC25A27, SNX10, SNX4, TF, UNC5B, WWC1, XRCC5

Column: 41537_2024_439_MOESM2_ESM.xlsx-Supplementary_Data_File_S8-Unnamed_864
Genes (29): ADCYAP1R1, AP2A2, BCAS4, BOD1L1, C2CD2, CABP1, CCDC80, CCNA1, CCNDBP1, CEP19, CIT, CLEC2L, COL14A1, CPVL, EXTL1, FAM163B, GABRG2, ICOS, IRAG1, ITSN1, NAP1L2, NSD2, NWD2, RAI14, RBM14, TRAPPC11, UBE2D1, USP54, ZNF598

Column: 41537_2024_439_MOESM2_ESM.xlsx-Supplementary_Data_File_S8-Unnamed_865
Genes (23): ABI1, ANKRD13B, ARHGAP22, CCND2, CEACAM8, DBNDD1, DZIP1, FAM181B, FAM216A, FAM222B, GRPEL2, JAG2, KCNIP3, KCNRG, LEMD3, MCM10, MYL9, RFLNA, RTKN, SLC9A6, TEKTIP1, TMEM125, USP27X

Column: 41537_2024_439_MOESM2_ESM.xlsx-Supplementary_Data_File_S8-Unnamed_866
Genes (26): ANTKMT, ARHGEF4, ATAT1, AXIN2, BCL6B, BIN1, BRINP1, DIAPH1, DNMT3L, ERBB4, GARIN5A, GDPD5, GNAZ, KCNMB4, KHDRBS3, MROH8, N4BP3, NAPEPLD, NUAK2, PLEKHO1, PXDC1, RAB9B, RNF2, SCNN1D, SCRG1, SHISA7

Column: 41537_2024_439_MOESM2_ESM.xlsx-Supplementary_Data_File_S8-Unnamed_867
Genes (26): ANGPTL4, ARHGAP44, BRSK2, C22orf23, C4A, CCNDBP1, CX3CL1, DISP3, GABBR2, GPATCH11, KIF18B, NAXD, NECAB1, NT5C3A, PDIA2, PDZRN3, PINK1, RASGRF1, RMP64, RPL3L, SAMD10, SCYL2, SLC8A2, SPTBN1, TEX2, WASHC5

Column: 41537_2024_439_MOESM2_ESM.xlsx-Supplementary_Data_File_S8-Unnamed_868
Genes (28): AXIN2, BORCS7, DCPH1, DTNA, FAAP100, FSD1, GPR137C, HAX1, KCNAB2, KLF12, KNDC1, LPAR1, MMP28, MOBP, MPST, NAGPA, PDXK, PPP1R16B, RFLNB, RSPH14, RYBP, SDC1, SEZ6, SLC12A3, SLC39A12, SLCO1A2, SQOR, ST3GAL5

Column: 41537_2024_439_MOESM2_ESM.xlsx-Supplementary_Data_File_S8-Unnamed_869
Genes (29): ADORA1, CBS, DAB2IP, DIP2C, ERICH3, GFI1B, HDGFL2, KIF21A, MAST3, MINDY2, MRM3, MS4A15, OGN, PNCK, PTPRS, PUS7L, RESP18, RIOX1, RSPH14, SOBP, SPMIP6, SSBP1, SUSD2, TET3, TNF, TPM2, TUBA8, UNC5B, USB1

Column: 41537_2024_439_MOESM2_ESM.xlsx-Supplementary_Data_File_S8-Unnamed_870
Genes (29): ACKR3, ANKS6, ANTXR1, CAMK2A, CBARP, CDK1, CSNK1E, DUSP4, EDNRB, EFNA5, FAM216A, FUCA1, HLA-DQA2, INTS11, KCNIP1, KIF11, KNOP1, MALSU1, OR4D6, OXCT1, RAB11FIP5, RALB, RASL10B, RGL1, RXRB, SOCS6, SOX8, SPINT2, UBE2NL

Column: 41537_2024_439_MOESM2_ESM.xlsx-Supplementary_Data_File_S8-Unnamed_871
Genes (27): ADCY2, AS3MT, BMPR1A, C1QTNF4, CDK8, CFAP97, COXFA4L2, DDX3Y, DEFB104A, DRC5, EPS8, FAM222A, GON7, KHDRBS3, LMTK3, MEX3D, MICAL1, NRSN2, PLEKHA6, PPP2R5A, PTPRF, ROM1, SAYSD1, SOX4, ST3GAL4, SYNPO, TIGIT

Column: 41537_2024_439_MOESM2_ESM.xlsx-Supplementary_Data_File_S8-Unnamed_872
Genes (32): AGO1, ARL14EP, ATP5F1B, BICDL1, BZW2, C2CD5, CENPS-CORT, CIDEB, COL9A2, CYB5A, DIXDC1, FZD3, GLDN, HSF4, LHFPL6, MAPRE1, MEIS2, PKIA, PMP2, PNMA5, PSMB10, RBP4, RGS4, RPP21, RSRP1, S100A16, SH3BGR, ST3GAL5, TM6SF1, TOMM5, UTP11, WT1

Column: 41537_2024_439_MOESM2_ESM.xlsx-Supplementary_Data_File_S8-Unnamed_873
Genes (30): ACSL6, AXIN2, BRD3OS, BRIP1, CDK2, CYRIA, DIPK1B, DNAJC12, EGFL8, FETUB, GSTA4, GSTT1, HILPDA, ITGA7, KCTD13, KRABD5, LRRC73, MIB2, MSI1, NACAD, NRGN, ORC1, SLC6A2, SMIM8, SNORC, SOWAHA, TANGO6, TRUB2, UBE2NL, UNC5B

Column: 41537_2024_439_MOESM2_ESM.xlsx-Supplementary_Data_File_S8-Unnamed_874
Genes (28): ADGRA3, AXIN2, CDH11, CHD5, EDNRB, FAAP100, FAM13C, FAM187B, FANCF, GCNT2, GRIA1, GSPT2, IGSF6, LMO2, MAP2K4, MAST1, MOBP, NEUROD2, PIP4P2, RASL10B, RBFOX2, RET, SLC25A23, SLC25A27, SPTBN2, SRGAP2C, TRNP1, WIPF3

Column: 41537_2024_439_MOESM2_ESM.xlsx-Supplementary_Data_File_S8-Unnamed_875
Genes (26): APBA2, BCAR1, BICRAL, CD276, CHRDL1, CIDEB, CITED1, COIL, CPEB2, FGF12, HBA2, HTRA1, IL34, NR2F2, PCP4, PI16, PPP1R9A, PPP6R1, SH2D1A, SPATA21, SPNS2, SURF6, TRO, UBB, VASP, ZFP28

Column: 41537_2024_439_MOESM2_ESM.xlsx-Supplementary_Data_File_S8-Unnamed_876
Genes (28): ADCY2, AGO1, AK5, ALDH7A1, AP1G2, ASIC1, CNTN4, COP1, DCLRE1B, DNAJC6, ENPP5, FHOD1, GNG5B, HSF4, INAFM1, KCNK1, LCN2, LURAP1L, PRKCQ, RALB, RGS20, SEC14L2, SELENOO, SH3PXD2A, SRGAP3, STK39, TMEM240, YY1

Column: 41537_2024_439_MOESM2_ESM.xlsx-Supplementary_Data_File_S8-Unnamed_877
Genes (23): ALDH1L1, ARNT, ATAT1, CADPS2, CAV3, CCT2, EDDM3B, EMC1, GJA1, GPR78, LGI1, LZTS1, NLRP1, SASH1, SH2D5, SLC35F6, THEM6, TSPAN5, TWIST2, VIRMA, ZNF536, ZNF853, ZSCAN9

Column: 41537_2024_439_MOESM2_ESM.xlsx-Supplementary_Data_File_S8-Unnamed_878
Genes (28): ABCG2, ADGRA3, ARHGAP26, BORA, CALR, CCT4, CDH11, CMC4, COL26A1, CRABP2, CUL1, CX3CL1, DPP6, ELP6, HES1, HIGD2A, LGI3, MRPL57, MSRB1, PYCR1, RGL1, SPINK5, ST3GAL4, SYNGAP1, TIMM29, TMEM235, TSSK1B, VPS50

Column: 41537_2024_439_MOESM2_ESM.xlsx-Supplementary_Data_File_S8-Unnamed_879
Genes (27): APOB, CCT8, CEACAM6, CYP27A1, DBNDD1, ELP6, HEPACAM, HSF4, IQSEC2, NDC1, PCSK2, PPARGC1B, RAMACL, RASGEF1C, RASL10B, RPL39L, SAMD14, SCUBE1, SELENOT, SLC25A27, SOX2, SPACA6, SYNDIG1, TEAD1, TEN1, TERB2, ZWINT

Column: 41537_2024_439_MOESM2_ESM.xlsx-Supplementary_Data_File_S8-Unnamed_880
Genes (31): ABHD16A, ADIPOQ, ADRB2, AGPAT4, ATF7IP, ATP8A1, CALD1, CELF4, CISD3, CPT1C, DNA2, ENO3, EOGT, FBXL7, IGFBP5, INKA1, IQSEC2, KCNA2, LMCD1, LNPK, LRCH2, MCOLN3, MESD, NRDC, P2RY12, RAB29, REPS2, SEMA3C, TCP1, TMEM254, ZSWIM5

Column: 41537_2024_439_MOESM2_ESM.xlsx-Supplementary_Data_File_S8-Unnamed_881
Genes (27): ADGRA1, ADGRV1, AMY2A, ARL4C, ATP5MGL, BEND3, CES4A, DAB2IP, DNM2, FNDC10, GRIK5, INKA1, ITGA7, KARS1, LAMB2, MOG, NHSL1, PGAP4, PIGS, PODXL, POMK, RAPGEF4, SMIM13, TEN1, TIMP3, TNIK, TYRO3

Column: 41537_2024_439_MOESM2_ESM.xlsx-Supplementary_Data_File_S8-Unnamed_882
Genes (25): C1orf216, CAMK1D, DOCK3, DZIP1, ERMN, GPATCH1, HYPK, INIP, LARGE1, LRRK1, NLGN4X, NRARP, OIP5, PA2G4, PLCD3, PSG1, RNF112, SGSM1, SHISAL1, SLC24A2, SLC25A27, TIMM29, TIMP1, TPM2, XPO6

Column: 41537_2024_439_MOESM2_ESM.xlsx-Supplementary_Data_File_S8-Unnamed_883
Genes (24): BMAL1, BSN, CCL13, CCNA1, CSNK1A1L, FBXL2, FNDC10, GLOD4, GRIN2C, KCNQ2, LRP4, MYEF2, NEO1, PPIB, PPL, PROM1, PSMB8, RGL1, SCN3B, SLC35B1, SMIM8, SYNM, TLX2, ZNF713

Column: 41537_2024_439_MOESM2_ESM.xlsx-Supplementary_Data_File_S8-Unnamed_884
Genes (33): AJM1, ATP5MGL, AURKA, BMP7, CCL8, CDO1, CIDEB, CMSS1, CSTB, CTSB, DTD2, EDIL3, FBXL15, FKBP9, GSKIP, HINT3, LIN7B, MAL2, MT1F, MYH6, NDC1, NIPSNAP1, NQO1, PANK1, SLC25A12, SMDT1, SRGAP1, STIP1, TMEM163, TPM2, TRAPPC11, UTP14C, VARS2

Column: 41537_2024_439_MOESM2_ESM.xlsx-Supplementary_Data_File_S8-Unnamed_885
Genes (24): ALDOA, BRD3OS, CCND1, CES4A, CHRM1, CLCN6, CLSTN1, ELP6, FAM47B, FBP2, GTF2B, HPF1, ICE1, MCRIP1, MCUR1, NECAB2, PEG3, PLPP1, RAMP2, SH3RF3, SLC2A3, SNX32, SOX9, SPOCK1

Column: 41537_2024_439_MOESM2_ESM.xlsx-Supplementary_Data_File_S8-Unnamed_886
Genes (28): ARL17A, ARMC9, ASGR1, CIPC, COBL, CX3CL1, DCAF1, DENND6B, DGAT1, FANCD2, FSD1, HSPA5, MRPL45, NAXD, NPTX2, NRCAM, PPM1J, RIPOR1, SH3GL2, SLF1, SMIM8, SPNS2, SPOCK3, TERT, TMEM250, TOM1L1, TPI1, VWA1

Column: 41537_2024_439_MOESM2_ESM.xlsx-Supplementary_Data_File_S8-Unnamed_887
Genes (28): ANXA6, ASIC2, CDK11B, DPP6, DZIP1, FBLN1, HMBOX1, MAGI3, MAP7, MIEF2, MINDY1, MMP10, MRPL44, NCEH1, NUDCD3, OLIG2, OXLD1, PHB1, PLEKHA6, RAPGEFL1, SELENOP, SMIM20, SPTBN4, SVBP, TEKT4, TF, TOMM70, VPS35

Column: 41537_2024_439_MOESM2_ESM.xlsx-Supplementary_Data_File_S8-Unnamed_888
Genes (27): ALX1, APBA1, CA12, CA9, CCDC136, E2F1, FABP6, FABP7, FRMD3, GDAP1, KANSL1, LGALSL, LRIG3, OGDHL, OXCT1, PCDH9, PRR29, PTHLH, SMIM8, ST3GAL4, ST3GAL5, TRAPPC11, TUBA4B, UNC13C, WASHC3, WFS1, ZDHHC17

Column: 41537_2024_439_MOESM2_ESM.xlsx-Supplementary_Data_File_S8-Unnamed_889
Genes (28): ACVR2A, ADGRA3, AIPL1, ANXA7, C1orf115, CALD1, EPS8L2, ETFRF1, H3-4, HAGHL, LHFPL3, LIMCH1, NAPRT, NCAPH2, NECTIN3, NEUROD2, NIPA1, NPY1R, NRIP3, OARD1, PROM1, RAB9B, RTL8B, SALL2, SMARCA4, TP53TG5, TTYH2, TUG1

Column: 41537_2024_439_MOESM2_ESM.xlsx-Supplementary_Data_File_S8-Unnamed_890
Genes (29): ANKRD13B, ANXA11, BMP7, CDK11B, CLEC2L, DAG1, DIRAS1, DPF1, DYRK2, FAM194C, FGF11, FZD1, GON7, GPR39, HLA-DRB1, HSPA1A, IFNG, MMD, MXD3, NSG1, NUP58, PKMYT1, PRKCA, PYCR1, RHBG, RTN2, SGCE, SRSF12, UTP14C

Column: 41537_2024_439_MOESM2_ESM.xlsx-Supplementary_Data_File_S8-Unnamed_891
Genes (28): ASIC2, BEGAIN, CACTIN, CHRNA3, CMTM4, DIPK1A, EDIL3, EI24, FGFR2, GDAP1L1, GNAZ, GRIP1, LYSET, MCAM, NCAPG, NTM, PDGFD, RAB43, SEC14L4, SFXN5, SH3GL3, SIN3A, SLC5A2, SORL1, STX11, TACC1, TANGO6, TDG

Column: 41537_2024_439_MOESM2_ESM.xlsx-Supplementary_Data_File_S8-Unnamed_892
Genes (26): ADGRA1, BTBD8, CBX2, CDC42EP3, CENPA, CHGB, COL4A2, DENND6A, EGFR, FKBP1C, GGT6, GPR37L1, KANSL3, KIAA1143, KLF12, KMT2A, MAST1, NDP, PCDH9, S100A9, SCPEP1, SH2D5, SIT1, SPX, TFPT, TSPAN15

Column: 41537_2024_439_MOESM2_ESM.xlsx-Supplementary_Data_File_S8-Unnamed_893
Genes (28): ACHE, AGO1, ARL14EP, CASKIN2, COLGALT2, DGAT1, DUSP10, GBA1, HAND2, HAPLN2, IGFBP7, ITGA7, KCNT1, KRT10, L3MBTL3, MFSD2A, MIGA2, PALM2AKAP2, PIK3CD, RAB3C, REPS2, RPRML, SDC1, TMEM126B, TPST1, TRUB2, ZNF248, ZSWIM9

Column: 41537_2024_439_MOESM2_ESM.xlsx-Supplementary_Data_File_S8-Unnamed_894
Genes (29): ALDH1L1, ALKBH7, ARFGEF3, CDH24, CEP170B, CXCL14, CXCR4, DGAT1, FOS, GARIN5A, HLA-DQB1, INIP, MMP28, NCAPH2, NEDD4L, NUDT11, OXLD1, PLS3, POU3F3, PSAP, REEP6, RERG, RIDA, RPS6KL1, SEMA6D, SLC2A3, SMCP, ST3GAL5, THRSP

Column: 41537_2024_439_MOESM2_ESM.xlsx-Supplementary_Data_File_S8-Unnamed_895
Genes (29): AMER3, ATXN10, CENPE, CERS4, CHKB, CPEB1, CYP4F12, DLG2, FGFR3, GAREM2, HLA-DQA2, KIF26A, LRRC4, MIB2, MTUS2, NCAPG, NQO1, PARD6A, PPP4R3A, RALYL, SCRG1, SESN3, SPOUT1, STS, TCEAL9, TNS2, TUBA8, VWF, WARS2

Column: 41537_2024_439_MOESM2_ESM.xlsx-Supplementary_Data_File_S8-Unnamed_896
Genes (23): ANAPC15, DOHH, FGFR1, GRIP1, GRM3, HEY1, HSPB8, INTS14, JRK, KCTD13, KNOP1, LRFN3, MDFI, MTUS1, OXLD1, PCDH10, PLGRKT, RNF103-CHMP3, RPA1, SERPINA5, SHISA7, SLC71A2, STIM1

Column: 41537_2024_439_MOESM2_ESM.xlsx-Supplementary_Data_File_S8-Unnamed_897
Genes (25): ADCY5, CGREF1, EFNA2, EIF2B2, EMC1, GLS2, IQSEC1, KCNMB2, NACAD, NUDT11, PCDH9, PDGFRB, PJA1, PPP1R16A, PTMA, RHBG, SELPLG, SLC24A2, SNAP29, STK26, STXBP6, UTP14C, VAMP1, VDR, WNT3

Column: 41537_2024_439_MOESM2_ESM.xlsx-Supplementary_Data_File_S8-Unnamed_898
Genes (27): AKAIN1, APAF1, APOLD1, AXIN2, BORCS7, C2CD4C, CDK11B, CXCR5, CYP2J2, CYP46A1, DCPH1, FAM241B, FAT4, FBXL2, FEN1, FLT4, GCNT2, KANSL2, LPIN2, MTERF3, NRIP3, OXGR1, RAB11FIP5, S100A14, SH3GL2, TCEANC2, UTP14C

Column: 41537_2024_439_MOESM2_ESM.xlsx-Supplementary_Data_File_S8-Unnamed_899
Genes (30): ANOS1, AVPI1, C2CD4C, CACUL1, CELF2, CHN1, CTNNA2, DLGAP3, FAM234B, FN1, LRWD1, MOCS1, MSMB, MSRB1, NDUFAF8, NETO2, P2RX7, PLCE1, PLXNC1, RAI14, REEP6, RHOXF2, RMP64, SH3D19, SMIM29, SPIRE2, SUB1, TRAF5, TSLIG3C, VWA1

Column: 41537_2024_439_MOESM2_ESM.xlsx-Supplementary_Data_File_S8-Unnamed_900
Genes (24): CACNG8, CAPS, CCDC40, CD3D, CDC6, CDK11B, CDK5R1, COL1A1, CSRP2, DCHS1, DNAJC12, ENPP5, GPR137B, HES6, INAFM1, ISLR, KCNQ2, LMTK3, MATCAP1, NMUR2, RGL2, SESTD1, SHANK3, TGFB2

Column: 41537_2024_439_MOESM2_ESM.xlsx-Supplementary_Data_File_S8-Unnamed_901
Genes (28): AP2A2, ARL14EP, ATAT1, BCL2L2, CCNDBP1, CD248, CISD3, CRACR2B, CSF3R, ENTREP3, ERICH3, FAM222A, GNG2, HPCA, INSYN1, KCNIP2, MGAT5B, MSH6, MYCN, NCF1, NELFA, PCGF2, PUM3, REEP1, RGL2, RIOX1, TRPM2, WASHC3

Column: 41537_2024_439_MOESM2_ESM.xlsx-Supplementary_Data_File_S8-Unnamed_902
Genes (23): ACKR3, ACTL7B, ARHGAP44, BICDL1, CD86, EGFL8, FKBP1B, FOXM1, GABRA5, GAL, HABP4, HSP90B1, HUNK, INIP, KCTD1, MACC1, MARK1, NUDCD3, PIP, PLEKHO1, RITA1, SORBS2, SRA1

Column: 41537_2024_439_MOESM2_ESM.xlsx-Supplementary_Data_File_S8-Unnamed_903
Genes (28): APBA1, BEST1, CD19, CIART, CMTR2, DUSP14, ELP6, ENTREP3, FUCA1, KCNJ9, LAMC1, LUM, MAP7D2, MAPK8, ME1, NCKIPSD, NID1, NPM2, PDE8B, PPFIA4, RGS20, SELENOO, SUPT20H, SYNM, TMTC2, UTP11, WASHC5, ZNF587

Column: 41537_2024_439_MOESM2_ESM.xlsx-Supplementary_Data_File_S8-Unnamed_904
Genes (27): C2CD5, CACNG8, CALD1, CDKN1C, CNTNAP1, COL4A6, DNTTIP2, DRD3, GPR61, HDGFL2, HYPK, INKA1, LFNG, LNPK, LRRC23, MAP1A, MICAL1, PANX2, PLPPR4, POU6F1, PTH1R, RHOV, SAMD14, SEMA3A, UNC80, UQCC1, WASHC5

Column: 41537_2024_439_MOESM2_ESM.xlsx-Supplementary_Data_File_S8-Unnamed_905
Genes (30): ABHD16A, ADRA2A, AKAP17A, AP1G2, ARFGEF3, ARHGEF10L, CACNA1B, CLDN10, FAM229B, FERD3L, FLNC, HES6, KCTD13, LRRC3, MET, NIFK, NOMO1, PNMA3, PTBP3, RHOBTB2, SEMA3C, SMIM13, SMIM8, SOCS3, TMOD1, TPPP, TRA, UTP11, WDR88, ZDHHC22

Column: 41537_2024_439_MOESM2_ESM.xlsx-Supplementary_Data_File_S8-Unnamed_906
Genes (28): ABHD17A, ABRAXAS2, ADGRL1, ATL1, C18orf54, CDH24, CERS4, CHAD, CHTF18, CISD1, CNTNAP1, COLGALT2, DBNDD1, DEFA1, DPYSL4, EFCAB14, FBXO16, GJB6, MAG, MYOD1, NUSAP1, RAB21, RAC3, SNX10, SP5, TPRA1, TRB, TUG1

Column: 41537_2024_439_MOESM2_ESM.xlsx-Supplementary_Data_File_S8-Unnamed_907
Genes (29): ABCA3, ALPL, ASIC1, CALB2, CCDC3, CCNI2, CDK11B, DHRS11, ERVFRD-1, GLIS2, GOLGA8B, JAK3, LONRF2, LSM2, LYVE1, MARK1, P2RY8, SLC18B1, SLC38A3, SNORC, SOCS3, STAC2, STUM, TAAR1, TINF2, TMEM38A, TRIM17, TRIM32, TSPOAP1

Column: 41537_2024_439_MOESM2_ESM.xlsx-Supplementary_Data_File_S8-Unnamed_908
Genes (30): CDCA3, CERS4, CIPC, CKM, CRABP2, DTNA, ELAVL4, ENOX1, FUCA1, GNG12, GPR37, HLA-DMA, ID2, IL2RB, LDLRAD4, LRRC20, LY6E, MICU3, NOCT, NPAS2, OLFM2, ORMDL1, PACSIN1, PRDX4, PRR20A, SLC52A2, SPART, TBC1D30, TMEM41B, ZNF248

Column: 41537_2024_439_MOESM2_ESM.xlsx-Supplementary_Data_File_S8-Unnamed_909
Genes (26): ADPGK, BRINP1, BRINP3, CELSR2, CHN1, CNOT11, EPOP, GRIA1, HTT, IGSF3, JPH1, KIAA1549L, PGAP4, PIGZ, PRDX1, PRR20B, RAB23, SCN2B, SLC22A9, SLC5A2, SLC71A1, SNX22, SYBU, TBC1D3F, TGFB3, VWA5B2

Column: 41537_2024_439_MOESM2_ESM.xlsx-Supplementary_Data_File_S8-Unnamed_910
Genes (28): ABCA3, CBLN2, CCP110, CDH13, CHD7, EFNA5, ELP6, EMC1, EPAS1, FAM131B, GATD1, GRIN2C, GTF2H4, HLA-DRB1, IL2RB, INHBB, LINGO1, MOSMO, MTUS1, NEURL1B, NFASC, PRR20C, PRSS50, SEMG1, TBX22, TUB, TUBA4A, TUG1

Column: 41537_2024_439_MOESM2_ESM.xlsx-Supplementary_Data_File_S8-Unnamed_911
Genes (27): ANK2, BRSK2, CADM2, CDH5, FBLN2, FGF19, ITGA7, LSAMP, MICAL1, MYORG, NME8, NPAS2, NPM1, PLCD3, PRKCZ, PRR20D, PYM1, RNF115, SEMA4A, SERPINA1, SH3BGR, SLC71A1, SPATC1L, TPH1, TRPM2, TVP23C-CDRT4, WNT10B

Column: 41537_2024_439_MOESM2_ESM.xlsx-Supplementary_Data_File_S8-Unnamed_912
Genes (25): ARG1, C17orf100, CHKB, FKBP9, INTS11, KCNA1, LYSET, MRPL58, MVB12A, OLIG1, P2RX6, PALM2AKAP2, POMC, PRR20E, PSMB9, PTBP3, QTMAN, REEP6, RSPH1, S100A9, SAMD14, SNAP91, TMEM145, TRUB2, VHL

Column: 41537_2024_439_MOESM2_ESM.xlsx-Supplementary_Data_File_S8-Unnamed_913
Genes (30): ADGRA1, ANGPTL2, ANTKMT, CCDC3, CDK11B, CLCN4, CRACDL, EIPR1, GRIK5, HLA-DRB3, ID2, KCNK2, LRP8, MED6, MRGPRF, NCAPH2, NEFH, PPFIA4, PSMC3, PXDC1, RBMY1A1, RETSAT, RHOXF2, RPH3A, RSRP1, SH3BP4, STXBP5L, TLCD5, TOMM70, TRIM47

Column: 41537_2024_439_MOESM2_ESM.xlsx-Supplementary_Data_File_S8-Unnamed_914
Genes (26): ASB9, ASTN1, BDH1, BLOC1S4, CALD1, CDH23, CLEC3B, FDX2, FZD3, GARIN5A, GATM, GSE1, HSPA12A, LEMD1, MINDY3, MYPOP, PBK, PLK1, PLXNB3, PSMC4, RBMY1D, SCRG1, SYNGAP1, TMEM268, TUBG1, WASHC5

Column: 41537_2024_439_MOESM2_ESM.xlsx-Supplementary_Data_File_S8-Unnamed_915
Genes (30): ALDH8A1, AMER3, ASIC2, BCAM, BRINP1, CACNA1H, CCDC136, CELSR3, DEFB105A, FSTL5, GUCY1A1, HOXA9, HYPK, IGFBP5, IRS1, MAP1LC3C, NFKBIB, OLFML3, PCDH7, PIP4P1, PLEKHA6, PRKAR2B, PSMA1, RGL1, SCN1B, SLC25A6, STON1, TCEAL9, TINF2, VAT1L

Column: 41537_2024_439_MOESM2_ESM.xlsx-Supplementary_Data_File_S8-Unnamed_916
Genes (24): CCND2, EGR2, EHD2, FAXDC2, HIKESHI, IRS1, KIAA0825, LHX2, LMO1, PLXNB3, PRDM6, PRKAR2B, PRKCZ, PSMA6, RAB40B, RSPO3, RSRP1, SAMD14, SH3GL3, SLC27A1, TRIM47, VCPKMT, ZBTB14, ZBTB7A

Column: 41537_2024_439_MOESM2_ESM.xlsx-Supplementary_Data_File_S8-Unnamed_917
Genes (25): AMER3, ASTN1, BCAS4, C19orf81, EHD3, EXTL1, FAM181B, FRRS1L, ITGA6, KANSL3, MRAP2, NUDCD3, PSMA5, PSMB10, PTPRF, REEP1, SEMA4G, SGCE, SLC4A4, SLC6A4, SSTR3, TINF2, TMED3, TSLIG3C, WHRN

Column: 41537_2024_439_MOESM2_ESM.xlsx-Supplementary_Data_File_S8-Unnamed_918
Genes (27): BCR, C1orf56, CARMIL2, CCNA1, CENPW, CXCR5, DCAF1, ENTPD6, GARIN5A, GNG12, HES6, HYPK, INHBB, ITGB4, LHFPL6, LMO2, MBD3L2, NELL2, PELP1, PORCN, RBP4, SDCBP2, SH3BGR, SNPH, TYMS, VTA1, WTIP

Column: 41537_2024_439_MOESM2_ESM.xlsx-Supplementary_Data_File_S8-Unnamed_919
Genes (29): ARL17A, ASPDH, AUNIP, BORCS7, CADM2, DHRS11, DOCK1, DPP4, DTD2, F9, GAGE1, GRM3, H3C14, HEY1, LRRC45, MCC, NDUFAF8, NEU1, PGBD5, PIP4P1, PSMB9, RAP1GAP, RPRML, SLF1, SMIM8, STX7, TENM2, TSLIG3C, WNK2

Column: 41537_2024_439_MOESM2_ESM.xlsx-Supplementary_Data_File_S8-Unnamed_920
Genes (31): ADGRB2, ALCAM, ARL17A, ARR3, CARD19, CNKSR2, DHRS11, DIPK1C, DNAJA4, DPYSL4, DZIP1, FAM222B, HAGHL, IL16, KLF16, LGI3, LYSET, NAPEPLD, NEBL, NSD2, PNCK, PODXL, POMGNT2, PSMB10, SLC5A2, SPIN1, TBC1D30, TIMM29, TMEM178A, VPS9D1, WIPF3

Column: 41537_2024_439_MOESM2_ESM.xlsx-Supplementary_Data_File_S8-Unnamed_921
Genes (27): ANKRD13B, ATP5MGL, BCAR1, CACNB1, CD79A, CFAP126, COL6A2, CTPS1, DEFA6, FGFR2, GLS2, HEY1, HYPK, IFFO1, IL17RB, NDP, PANK1, PLPP2, PROS1, SOWAHC, SPG21, SPINDOC, SRGN, ST3GAL5, TRAPPC11, TUBG1, UBXN2B

Column: 41537_2024_439_MOESM2_ESM.xlsx-Supplementary_Data_File_S8-Unnamed_922
Genes (25): AMBP, ARHGEF10L, CCDC184, CDK11B, COLEC10, CRAMP1, GPC1, INAFM1, KIAA0408, LPL, MAP7D2, NR4A1, PCDHGC3, PLCD3, PWWP2B, RASGRF1, REEP6, SAYSD1, SEMA6D, SOBP, SRGAP2B, STON2, STS, SYNDIG1, ZDHHC11B

Column: 41537_2024_439_MOESM2_ESM.xlsx-Supplementary_Data_File_S8-Unnamed_924
Genes (29): ADRA2A, BST2, C1orf216, CASP7, CES4A, COBL, COL6A2, CRYZ, EPHA3, FA2H, FAM13C, GABRG1, IL17D, INIP, INTS14, KCNMB4, KIF4B, PIK3CG, PODXL, PRKCA, PRKN, RNF150, ROBO2, RXYLT1, SELENOP, TGFB1I1, VARS2, ZNF248, ZNF423

Column: 41537_2024_439_MOESM2_ESM.xlsx-Supplementary_Data_File_S8-Unnamed_925
Genes (24): ADGRA1, ANKS1B, ATP5MGL, C18orf54, CASP8, CCDC28B, COPS7A, ERO1A, FRK, GRAMD1B, HAS3, HSD17B6, HSPA12A, IQCF1, MESD, MIEF2, NHSL1, NIFK, NUDT10, RPS6KA5, SHISA7, TENM2, VPS35, WASHC5

Column: 41537_2024_439_MOESM2_ESM.xlsx-Supplementary_Data_File_S8-Unnamed_926
Genes (32): ARFGEF1, B3GNT2, BCR, CCDC88A, CCND1, EDIL3, FAM78B, GABARAPL1, HBA2, KCNMB4, KIAA0408, LEAP2, MAP3K5, MRM2, PALM2AKAP2, PGAP4, PLAAT4, PLEKHO1, PLPP7, PRDM16, PRELID3B, RNF112, SNX21, SPATA2L, SRPK1, STK39, TESC, TMEM38A, TMEM94, WASHC5, WWC1, ZFP28

Column: 41537_2024_439_MOESM2_ESM.xlsx-Supplementary_Data_File_S8-Unnamed_927
Genes (25): ARL4C, ASH2L, ASPDH, CACNA1H, CACNB4, CDHR2, CEP170, ELOVL7, EPS8, FAM163B, FANCD2, GNLY, GOLGA8A, GOT1, JRK, LSM2, MATCAP1, MMP14, NPY1R, PPP1R1B, PTP4A3, RAMP2, RFLNA, TCL1A, TINF2

Column: 41537_2024_439_MOESM2_ESM.xlsx-Supplementary_Data_File_S8-Unnamed_928
Genes (25): ADPGK, BCAS4, BLOC1S4, BMX, CCNDBP1, CISD1, COL19A1, EFNA5, GARNL3, GNB5, HDGFL2, IKBKB, KIDINS220, LSM14A, MYO6, PCDHA7, PCDHB14, PLPP1, PRKCZ, PYGM, SEMA6C, SH3RF3, SURF6, THY1, VARS2

Column: 41537_2024_439_MOESM2_ESM.xlsx-Supplementary_Data_File_S8-Unnamed_929
Genes (31): ABCC8, CADM2, CDH5, CRH, DTX4, DXO, IGFBP2, KIF26B, KLHDC9, LYVE1, MED6, MESD, MRGBP, NMRAL1, OGDHL, PCDHB10, PTPRC, RASL10B, RPH3A, RPP21, SELENOK, SERAC1, SH3PXD2B, SLC4A3, SOBP, TGM2, TIMP4, TIRAP, TOLLIP, UTP11, ZNF512

Column: 41537_2024_439_MOESM2_ESM.xlsx-Supplementary_Data_File_S8-Unnamed_930
Genes (29): ACSL6, ATP1A3, BAMBI, CDIN1, CIDEB, CSRP2, DAB2IP, DGLUCY, EIPR1, FRS3, HLA-DRB5, JRK, KLHDC9, LNX1, NEBL, NPPA, PCSK1, PDIK1L, PTGES3, PTPRN, RND2, SCRG1, SH2D2A, SLC6A17, TMEM74B, TPMT, TRUB2, ZNF248, ZNF853

Column: 41537_2024_439_MOESM2_ESM.xlsx-Supplementary_Data_File_S8-Unnamed_931
Genes (26): ABHD17A, ACKR1, AMPH, ANXA2, CEP295, CFAP20, GPSM2, KIF21A, MATK, MYO6, NECAB1, NMB, NPM2, PLPBP, PNMT, PPP1CC, RGL2, SPATA2L, SPRYD3, STOML1, TGM2, TMEM250, TUNAR, UQCC3, UTP11, XPR1

Column: 41537_2024_439_MOESM2_ESM.xlsx-Supplementary_Data_File_S8-Unnamed_932
Genes (31): B4GALT5, BORCS6, C19orf18, CABLES1, CACNB3, COLGALT1, CRYGD, CXCR5, CYRIA, DPYSL4, EIF5AL1, FAM234A, GSTM3, MRPL57, NCKIPSD, NEUROD6, PNCK, SH2B2, SLC24A5, STAC2, STRBP, SULT4A1, TAC3, TCP1, TINF2, TMEM35A, TRAPPC11, TYMS, ZNF462, ZNF667, ZNF821

Column: 41537_2024_439_MOESM2_ESM.xlsx-Supplementary_Data_File_S8-Unnamed_933
Genes (26): ADCYAP1, ATAT1, BRINP3, CCT5, CNTN1, COL6A2, DNAJC12, GCN1, GSTT1, IFNL2, IGFBP5, KCTD1, KLF15, LIN7B, LRATD1, NAXD, OSBP2, PCNX3, PGAP4, PIGZ, PLPP7, PPP1CA, PTP4A3, RBFOX2, RPL3L, SYN1

Column: 41537_2024_439_MOESM2_ESM.xlsx-Supplementary_Data_File_S8-Unnamed_934
Genes (25): CACNB1, CCT7, CES4A, CISD3, COA4, CSRP2, CXCR5, GPSM1, GRAMD4, GRIA3, INHBB, IRS1, MAP2K1, NCKIPSD, NIFK, PCNX3, PLPP7, RAPGEFL1, SLC4A10, ST8SIA4, SYN2, TMC6, TSLIG3C, VXN, WDR82

Column: 41537_2024_439_MOESM2_ESM.xlsx-Supplementary_Data_File_S8-Unnamed_935
Genes (27): ASAP3, CASQ2, CHD3, CLEC2L, CNEP1R1, ELMOD1, GABRG1, GNB3, HILPDA, KCTD13, KHDRBS3, LDHD, MYC, PCDHGC5, RAC3, REEP6, SELENON, SELENOS, SEMA3F, SEZ6L, SLC44A5, SOWAHC, SS18L1, TUG1, UQCC1, VAMP2, VPS52

Column: 41537_2024_439_MOESM2_ESM.xlsx-Supplementary_Data_File_S8-Unnamed_936
Genes (30): ABHD16A, ACKR3, AJUBA, CBS, CCDC71L, COL5A1, ERRFI1, FAM13C, FDX2, FUCA1, GABRG2, HMGA2, KCTD7, KIAA0408, NGFR, PDIA2, PLA2G4B, PLCD3, PPP1R14C, PRKCD, SANBR, SLC1A5, SRCIN1, SUSD4, TMEM240, TRAF3, TTC3, VPS50, WASHC5, ZNF248

Column: 41537_2024_439_MOESM2_ESM.xlsx-Supplementary_Data_File_S8-Unnamed_937
Genes (27): ACD, ACVR1B, ADCY6, ARMCX2, BGN, BSPRY, CACNG4, CLSPN, CNEP1R1, DGAT1, DNAJC9, EMC1, FNDC4, GNG12, GREM2, GSKIP, KLK6, LEPR, NMNAT2, NSD2, PRKCG, RBP1, TMEM178A, TMEM263, TOX3, TSPAN18, TUSC3

Column: 41537_2024_439_MOESM2_ESM.xlsx-Supplementary_Data_File_S8-Unnamed_938
Genes (25): BCAS4, BLOC1S4, CAMSAP2, CELF2, CHAD, CTIF, CTNNA2, CXCR5, DIPK1A, GALNT17, GRIK5, KIAA0408, MAP2K6, MAPK8IP3, NRIP3, NSD2, OPA3, PKIA, PLXNC1, PNMT, PSRC1, RNF34, RSPH9, SUSD4, ZNF367

Column: 41537_2024_439_MOESM2_ESM.xlsx-Supplementary_Data_File_S8-Unnamed_939
Genes (27): ABRAXAS2, ARL14EP, ATG101, BARHL1, CAMSAP2, CD300LB, CRK, CSRP2, DZIP1, EMID1, FABP6, GALNT18, HNRNPCL1, KCNC2, KSR2, LRRK2, NGFR, PTCH1, RAE1, RASGRP2, RIOX1, SLC24A3, SLC25A27, TGM2, TMOD1, UBTD1, UST

Column: 41537_2024_439_MOESM2_ESM.xlsx-Supplementary_Data_File_S8-Unnamed_940
Genes (28): AHI1, CELSR2, DGAT1, EIF5AL1, FAM219B, FBLL1, FBXO32, GABRB3, H2BC9, HEY1, IKBKG, KCND2, MICAL1, MPP2, NPR3, NXPE3, OARD1, OAT, PUS7L, RASA3, RFX2, RITA1, RNF144A, SKA3, SORL1, SPOUT1, SYT7, TRIM27

Column: 41537_2024_439_MOESM2_ESM.xlsx-Supplementary_Data_File_S8-Unnamed_941
Genes (25): AADAT, ABHD16A, ACHE, ATL1, CADPS, CLDN10, CORO1A, CSRP2, CTSL, DEPP1, DERL1, DLG2, ELN, EZH2, FERMT2, MICALL2, NAA38, PRKCB, PUM3, RPRM, SLC27A1, SPMIP4, SYNPO2, SYTL2, TREH

Column: 41537_2024_439_MOESM2_ESM.xlsx-Supplementary_Data_File_S8-Unnamed_942
Genes (25): ASIC1, ATP1B1, AURKB, CALD1, COL7A1, DYNC1I1, FOXO4, GPR137B, HMGB4, KCNQ2, KITLG, LRP8, LYPLAL1, LZTS3, NFASC, NFKBIB, OXCT1, PADI2, SEMA6D, SFRP2, TNFRSF1A, UBALD1, UTP11, WNK2, YWHAQ

Column: 41537_2024_439_MOESM2_ESM.xlsx-Supplementary_Data_File_S8-Unnamed_943
Genes (23): BRINP2, BST2, CCND1, CDK18, CENPV, CLEC3B, CPNE5, DOHH, DYNC1I1, EMC1, EPOP, FAAP100, GINS1, LANCL2, LRP4, NECAB1, NUP62, PCDHB14, PPP1R9A, PRRG2, RALA, SIAE, STAT5A

Column: 41537_2024_439_MOESM2_ESM.xlsx-Supplementary_Data_File_S8-Unnamed_944
Genes (26): ADAD2, APOLD1, ARHGAP33, CASKIN2, CD83, CNOT11, EMC1, FEZF2, GABRB3, HAS3, MARK1, MYRIP, NWD2, PXN, RAB9B, RHPN1, S100A9, SYBU, TPD52, TSLIG3C, TSPAN2, UBE2J1, UBTD2, YPEL4, ZDHHC11B, ZNF462

Column: 41537_2024_439_MOESM2_ESM.xlsx-Supplementary_Data_File_S8-Unnamed_946
Genes (27): ARL17A, CADM1, CKAP2L, DIPK1A, FBXL2, GPSM1, GUCD1, HSPA4, IL17RB, LAMB2, LCMT2, MAP3K10, MAPK10, MIGA2, PLPP2, PLXNB3, RETREG1, RPP21, RSRP1, SH2B2, SH3RF3, SLC24A2, SMIM13, SOD2, SRD5A1, STAT5B, UST

Column: 41537_2024_439_MOESM2_ESM.xlsx-Supplementary_Data_File_S8-Unnamed_947
Genes (28): ACHE, ARFGEF3, CDO1, ELP6, ENO3, FAM222B, HIKESHI, INIP, KHDRBS3, KLHDC8A, MAGEE1, MAPK11, MPZL1, MUSTN1, NCOA5, NDUFS4, NSD2, PCSK2, PELI3, PLPP5, PRKCA, SEMA6D, STAR, TFPT, THSD4, TRIM26, WASHC5, WEE1
